Source: Rummagene, which extracts columns of genes from supplementary tables. Genes are given as human symbols even where the study used another organism, and not in the table's order.

Genes (6): CYP17A1, ESR1, HSD17B2, ESR2, CYP19A1, PGR
Column: v1.xml-Table_2-Gene

Paper: PMC3228888
